Source: Rummagene, which extracts columns of genes from supplementary tables. Genes are given as human symbols even where the study used another organism, and not in the table's order.

Genes (583): ABCB1, ABCB11, ABHD2, ABLIM2, ABLIM3, ACKR4, ACKR5, ACOD1, ACSBG2, ACTG2, ADAMTS17, ADAP2, ADCY6, ADGRF5, ADH6, AFF2, AFMID, AGT, AK3, AKAP19, AKR1D1, ALDH18A1, ALDH1A2, ALG12, AMN, AMY2A, ANGPTL2, ANKLE1, ANKRD22, ANKRD9, ANO1, ANXA13, ANXA6, AOAH, AOC1, APELA, AQP11, ARFGAP3, ARHGEF37, ARHGEF39, ARID5A, ARSD, ASNS, ASS1, ATP10B, ATP10D, ATP13A3, ATP6V0D2, ATP6V1C2, ATP7B, BBS2, BCAT1, BCKDHB, BDKRB1, BDKRB2, BEAN1, BHLHA15, BHLHE40, BMAL1, BOC, BRINP1, C12orf75, C14orf132, C1QA, C1QB, C1QC, C1QL1, C1QTNF1, C1QTNF2, C5AR1, CA6, CA9, CACNG4, CAMK2N1, CAMKK1, CAPS2, CASP14, CASTOR2, CAV2, CBS, CCDC149, CCDC69, CCKAR, CCL26, CCL4, CCN2, CCR2, CD14, CD180, CD1B, CD28, CD300LG, CD44, CD48, CDC26, CDH17, CDK5RAP1, CDKN1A, CDR2, CETP, CFAP20DC, CFAP45, CGAS, CHAC1, CHKA, CHMP4C, CKS1B, CLBA1, CLCN5, CLDN10, CLDN3, CLDN5, CLDN9, CLRN3, CLU, CMTM7, CMTM8, CNDP2, CNTFR, COL16A1, COL1A1, COL1A2, COL4A4, COLGALT2, CP, CREB3L2, CRELD2, CRMP1, CSF1R, CSF2RA, CSF3, CTNNB1, CTSD, CTSS, CUTA, CUX2, CX3CL1, CX3CR1, CYBB, CYP17A1, CYP1A1, CYP1A2, CYP26A1, CYP2C18, CYP3A4, CYP7A1, CYSLTR2, DACT2, DAGLA, DDX18, DDX24, DDX60, DEGS2, DGAT2, DHCR24, DIO2, DISP1, DKK3, DMGDH, DNAJB5, DNAJB9, DNAJC6, DNALI1, DNASE2B, DNM1, DOCK2, DRAM1, DTD2, DUSP4, DUSP5, ECM2, ECRG4, ECSCR, EDA2R, EGR1, EHD4, EHF, ELN, ENDOD1, ENOX1, ENPEP, ENTPD7, ENTREP1, EPHB1, ESR2, ETNK2, ETNPPL, EXD3, F13A1, FABP1, FABP3, FAH, FAM114A1, FAM20A, FAM222A, FAM8A1, FANCL, FAP, FARP1, FASLG, FAXDC2, FBLN5, FBP2, FCER1G, FGA, FGB, FGD5, FGG, FGGY, FHL1, FHL2, FICD, FLVCR1, FLVCR2, FMO3, FMO4, FMOD, FOXN4, FOXP1, FOXP4, FREM1, FRMD1, FRYL, FRZB, FZD2, G0S2, GAB2, GALNT1, GALNT2, GAMT, GART, GATA5, GCNT7, GDAP1, GEM, GFRA2, GFRA3, GJA1, GLDC, GLRX, GMPPA, GOLGA3, GPR173, GPR34, GPT2, GRIK4, GRIP2, GUCA2B, GUCY2C, HAAO, HAO2, HAPLN3, HDIP1, HEBP2, HERPUD1, HES4, HGD, HMCES, HMGCL, HMOX1, HOXA3, HPD, HSD17B1, HSD3B1, HSP90B1, HSPA13, HSPA2, HSPA5, HSPB7, HSPB9, HTR1D, HTR7, HYAL1, ID4, IGF1, IGFBP2, IGSF1, IKZF1, IL11RA, IL1R1, IL1R2, IL2RA, IL2RG, IL4I1, INF2, INHBE, INSYN2A, IQSEC3, ISLR, ITGA11, ITGA2B, ITPKB, IYD, KCNA3, KCNE3, KCNJ5, KCNMA1, KIAA1549, KIF23, KLF15, KLF9, KLHL3, KRT24, KRT40, LAD1, LAMB3, LAPTM5, LCP1, LDLRAD4, LGALS3, LMBR1L, LMCD1, LNPEP, LONRF1, LOXL1, LPAR1, LPIN1, LRFN5, LVRN, LY86, LY96, LYN, LYRM4, MAD2L1BP, MAFB, MAFF, MAOB, MAP3K8, MAPKAPK3, MARCHF1, MARCHF8, MARCO, MATN3, MBNL2, MC5R, MCTP1, MDFI, MEGF6, MEIS2, MERTK, METRN, MICAL2, MLKL, MLXIP, MMP2, MOGAT1, MPND, MSC, MT3, MTHFD2, MTHFR, MYLK3, NAALAD2, NAALADL2, NAB2, NANOS1, NCF4, NEU2, NFAM1, NFKBIA, NKAIN4, NKIRAS1, NPAS2, NR1D1, NR1D2, NR4A1, NR4A3, NREP, NRG2, NSUN7, NT5C1B, NT5DC4, NTRK2, NUB1, NUDT8, NXPH2, OGN, OLFML1, ONECUT3, OTOP2, OVCH2, P2RY12, P2RY13, P3H4, P4HA3, PACRG, PAH, PAICS, PAQR7, PBXIP1, PCP4, PCSK5, PCTP, PDCD1LG2, PDE4B, PDIA2, PDK2, PDLIM3, PDZK1IP1, PER3, PFKFB3, PHETA1, PHGDH, PIGL, PIK3CD, PISD, PKHD1, PLA2G3, PLA2G4A, PLAU, PLCD1, PLCD3, PLCXD1, PLIN2, PLP1, PLPPR3, PLRG1, PLSCR1, PNPO, POF1B, POGLUT3, PPARGC1B, PPAT, PPEF2, PPFIA2, PPL, PPP1R1A, PPP1R3G, PPRC1, PRELID3A, PRF1, PROCR, PROK2, PROSER2, PRTG, PSTPIP1, PSTPIP2, PTAFR, PTCH2, PTDSS1, PTGFR, PTGS1, PTGS2, PTX3, RAPGEF4, RASSF2, RBPJL, RFFL, RGS2, RHBDF1, RHOB, RHOG, RHOQ, RIMS1, RND3, RNF152, RNH1, ROBO1, RRBP1, RRM1, RXRG, SAMD11, SAMSN1, SARM1, SBNO2, SBSPON, SCAP, SCN4B, SDAD1, SDF2L1, SEC24C, SEC61A1, SFRP1, SFXN5, SGK2, SH3TC2, SHANK2, SHB, SHISA4, SLC13A2, SLC16A10, SLC16A12, SLC1A6, SLC23A2, SLC25A15, SLC25A48, SLC28A3, SLC2A5, SLC2A6, SLC35F3, SLC38A1, SLC39A5, SLC39A9, SLC41A1, SLC45A4, SLC4A10, SLC51A, SLC68A1, SLC6A14, SLC6A4, SLC7A11, SMAD1, SMAD7, SMYD1, SNX10, SOCS3, SP5, SPAG1, SPART, SPI1, SPINK4, SPON2, SPRN, SSTR1, SSTR4, STC2, STRIP2, SUCNR1, SYBU, SYCP1, TAAR1, TAFA3, TAGLN, TBX19, TC2N, TCIRG1, TDP2, TEN1, TESC, TGFB2, TGM4, THRSP, THSD7B, TIMCC, TIMD4, TINAG, TJP3, TK1, TLR2, TLR4, TMEM200A, TMEM255A, TMEM86A, TMF1, TMPRSS6, TMSB15B, TNFAIP2, TNFRSF1A, TNFSF10, TOM1L1, TOR3A, TOR4A, TRAF1, TRIM2, TRPA1, TRPC7, TRPM1, TRPM5, TRPM6, TSHB, TTC36, TTC7A, TTC9, TUBB4B, UBA5, UGGT2, UGT8, UPP2, USO1, USP5, VCAM1, VEPH1, VILL, VPS37D, VSIG4, VSTM2L, WDR86, WFDC2, WNT11, XBP1, XDH, ZFAND2A, ZNRF3
Column: mmc4.xlsx-Sheet1-Unnamed_1

Genes (5): ADH6, FGB, GLDC, GPT2, THRSP
Column: mmc7.xlsx-Sheet1-Table_S7_Primers_used_for_quantitative_real-time_PCR_validation

Paper: PMC13744858
